Paper: PMC8359598
Gene lists read by software from the paper's tables and supplementary files (Rummagene). Names were converted to human gene symbols, whatever the organism studied; row order is not kept.

Column: 13024_2021_474_MOESM1_ESM.xlsx-S1-Supplementary_Table_S1_The_list_of_AD_genes_and_risk_loci_with_corresponding_protein_expressions_in_AD_brains
Caption: of large-scale sequencing technologies in genomics [57] and proteomics [58]. In addition to APP, PSEN**1**  Additional file 1:
Genes (157): ABCA1 ABCA7 ABI3 ACE ADAM10 ADAM17 ADAMTS1 ADAMTS20 ADAMTS4 AGRN ALPK2 ANK3 ANKH APC APH1B APOC2 APOE APP BCKDK BIN1 BLNK C17orf107 C2CD3 C7 CARHSP1 CASS4 CCDC6 CD2AP CD33 CELF1 CHRNE CLNK CLSTN2 CLU CNTNAP2 COX7C CR1 CTNNA2 CTSB CTSH DOC2A DSG2 ECHDC3 EED EPDR1 EPHA1 EPHX2 FERMT2 FHL2 FNBP1L FOXF1 FST GCH1 GRN HAVCR2 HBEGF HESX1 HLA-DQA1 HLA-DRB1 HLA-DRB5 HS3ST1 HS3ST5 ICA1 ICA1L IDUA IGH IL34 INPP5D IQCK JAZF1 KANSL1 KAT8 KCNJ15 KIF2A KLF16 LACTB LHX9 LILRB2 MAF MAPT MEF2C MINDY2 MME MS4A2 MS4A4A MS4A6A MS4A6E MYO15A NALCN NCK2 NDUFAF6 NDUFAF7 NECTIN2 NME8 NTN5 NYAP1 OARD1 PFDN1 PICALM PILRA PLCG2 PLEKHA1 PPARGC1A PRDM7 PRKCH PRKD3 PSEN1 PSEN2 PTK2B PVR RASGEF1C RBCK1 RHOH RIN3 RORA RTF2 SCIMP SEC61G SEL1L SHARPIN SIGLEC11 SLC24A4 SLC2A4RG SNX1 SNX32 SORL1 SORT1 SPDYE3 SPI1 SPMIP7 SPPL2A SPRED2 STX4 STX6 SYTL3 TMEM106B TMEM163 TNIP1 TP53INP1 TPBG TPCN1 TREM2 TREML2 TRIP4 TSPAN14 TSPOAP1 UMAD1 UNC5C UNC5CL USP6NL WDR12 WDR81 WNT3 WWOX ZCWPW1 ZNF423 ZNF655

Column: 13024_2021_474_MOESM1_ESM.xlsx-S3-Supplementary_Table_S3_Enrichment_of_AD_differentially_expressed_proteins_in_different_types_of_brain_cells
Caption: of large-scale sequencing technologies in genomics [57] and proteomics [58]. In addition to APP, PSEN**1**  Additional file 1:
Genes (629): ABCB1 ABCC4 ABI3 ABLIM2 ACADL ACOT7 ACOX2 ACSF2 ACSM5 ACSS3 ACTN1 ACTN2 ADAM11 ADCY1 ADCY8 ADCYAP1R1 ADD2 ADGRA1 ADGRB2 ADIRF ADRA1A AEBP1 AGAP2 AGBL4 AIFM3 AJAP1 AKR1C1 AKR1C4 ALDH1L2 ALOX5 ALOX5AP ALPL AMIGO1 ANKRD24 ANKRD34A ANKRD34C ANKRD35 ANKRD45 APBB1IP APLNR APOBR APOE AQP1 AQP4 ARC ARHGAP20 ARHGAP44 ARHGAP6 ARHGAP9 ARHGEF26 ARHGEF5 ARVCF ASPNAT ATCAY ATP1A3 ATP1A4 ATP2B2 ATP2B3 BBOX1 BDNF BEGAIN BRINP1 BRSK2 BSN C1QA C1QB C1QC C1QL3 C1QTNF5 C2orf72 C4A C4B C5AR1 CABP1 CACHD1 CACNB3 CACNG2 CACNG3 CACNG8 CADM3 CADPS CALB2 CAMK1G CAMK4 CAMKK1 CAP2 CAPG CARMIL2 CARMIL3 CASKIN1 CCDC22 CCDC3 CCDC85A CD109 CD14 CD180 CD200 CD34 CD58 CDH12 CDH18 CDH19 CDH20 CDH4 CDH8 CDH9 CDKN2C CELF3 CELF6 CEND1 CEP170B CERS1 CFD CHDH CHGA CHRDL1 CHRM3 CKMT1A CLDN10 CNTNAP3 CNTNAP5 COBLL1 COL11A1 COL18A1 COL25A1 COL4A1 COL4A4 COLGALT1 CORO1A CORO1B CORO2A CORO6 CPLX1 CPLX2 CPNE4 CPNE5 CPNE6 CPNE9 CRACDL CROCC CSMD1 CTSS CTSZ CYBB CYGB CYP4F11 CYP4X1 DAB2 DAB2IP DAGLA DCLK1 DGKI DGKQ DIRAS1 DLG3 DLGAP1 DLGAP2 DMTN DNAAF5 DNAJC12 DNM1 DOC2B DOCK11 DOCK2 DOCK3 DOCK8 DOK1 DPP6 DPYSL4 DYNLT2B ECM1 EEPD1 EFEMP1 EFNA3 EHD3 EIF1AY ELMOD1 EMILIN1 EMILIN2 ENC1 ENGASE ENTPD2 EPHA3 EPHB6 EPHX4 EPS8L2 F13A1 F3 FAM131B FAM162B FAM81A FBP1 FBXL16 FBXO2 FBXO41 FCGBP FCGR1A FCGR2A FERMT3 FGF12 FGF2 FGL2 FLNA FLNC FOLR2 FRMPD1 FRRS1L FRZB GABBR2 GABRA1 GABRA2 GABRB2 GABRB3 GABRG2 GAD2 GALK1 GAP43 GBP2 GDAP1L1 GDF10 GFOD1 GFRA1 GJA1 GJB6 GK GLS2 GMPR GNA15 GNAL GNB5 GOLGA7B GPC4 GPC5 GPR158 GPT2 GREM2 GRIA1 GRIA3 GRIA4 GRIN2A GRM2 GRM8 GYG2 HCK HCLS1 HCN1 HECW1 HEPACAM HHATL HHIPL1 HKDC1 HOGA1 HPCA HS6ST3 HSPA12A HSPA4L HSPB2 HSPB6 HSPB8 HTR2A IFI30 IFI35 IGFBP5 IGLON5 IGSF21 IGSF9B IL16 IL1RAPL1 INPP5D IPCEF1 IQSEC3 IRAG1 ISYNA1 ITGA3 ITGA5 ITGA7 ITGAL ITGAM ITGAX ITGB2 ITGB3 ITGB4 JAKMIP1 KCNB1 KCNH5 KCNIP4 KCNN1 KCNN2 KCNN3 KCNQ2 KCNQ5 KIAA0513 KIAA1549 KIAA1549L KIF1C KLC2 KNDC1 L1CAM LAIR1 LAMA1 LCP1 LFNG LGI4 LINGO2 LIX1 LLGL1 LMOD1 LMTK2 LPCAT2 LPCAT4 LRFN1 LRFN2 LRFN5 LRRC4B LRRC75A LRRTM4 LYN LYVE1 LZTS1 LZTS3 MACROD1 MAGEE1 MAP1LC3A MAP2K3 MAP3K6 MAP3K9 MAP6 MAPRE3 MARK1 MASP1 MCTP2 MDGA1 MDGA2 ME3 MET MGST1 MICALL2 MID2 MLC1 MNS1 MOB3C MPZ MSR1 MT1A MT1F MTCL3 MTSS2 MTTP MYH14 MYO1C MYO1F MYO9B MYOF NAP1L3 NAPB NBEA NCDN NCKAP1L NDP NECAB2 NEGR1 NES NEURL1 NFKB2 NGEF NHERF1 NLGN4Y NOG NPNT NPTX2 NPY NRXN3 NT5DC3 NTNG1 NUMBL OCIAD2 OCLN OGDHL OLFM2 OLFM3 OLFML3 OPCML OPRK1 P2RX4 PACSIN1 PACSIN3 PAIP2B PALM PARVB PARVG PBXIP1 PCDH8 PCDHA6 PCDHAC2 PCDHGC5 PCSK1 PCYOX1L PDF PDGFD PDLIM3 PDLIM4 PDYN PDZRN3 PEG10 PENK PFDN6 PGBD5 PHF24 PHKG1 PHYHD1 PI16 PIANP PIRT PITPNM3 PLCD1 PLCG2 PLCXD2 PLEK PLEKHO1 PLEKHO2 PLPP3 PLSCR4 PLTP PLXDC2 PLXNA4 PLXNB1 PMM1 PNCK PPEF1 PPFIA3 PPFIA4 PPM1E PPP1R14C PPP1R16B PPP1R3D PPP1R3F PRAM1 PRKCD PRKG2 PRMT8 PRRT1 PRRT2 PRRT3 PSD2 PSTPIP1 PTER PTGES2 PTGS1 PTPN5 PTPN6 PTPRC PURG PYCARD PYGM RAB15 RAB32 RAB3A RASA4 RASGRF1 REEP1 RELL2 RGPD3 RGS4 RGS6 RGS7 RGS7BP RHBDF1 RIMBP2 RIMS3 RLBP1 RNASE6 RP2 RPS6KA1 RRAS RTN1 RTN4R RTN4RL1 S100A2 S100A4 S1PR1 SAMD14 SASH3 SCAMP5 SCARA3 SCIN SCN2A SCN2B SCN3A SCN3B SCN8A SCN9A SCRN2 SDC4 SEC14L5 SELENBP1 SEPTIN5 SERPINE2 SEZ6L SEZ6L2 SFRP1 SH2D3C SH2D5 SH3GL1 SH3GL2 SH3PXD2B SHANK2 SHANK3 SHISA6 SHISA7 SLC1A5 SLC25A10 SLC25A22 SLC30A3 SLC38A3 SLC39A12 SLC43A2 SLC4A10 SLC4A3 SLC5A3 SLC67A1 SLC6A11 SLC6A15 SLC6A9 SLC7A11 SLC7A2 SLC8A3 SLIT2 SLIT3 SMIM18 SMOC1 SMPD3 SNAP91 SNTA1 SNTB1 SNX10 SNX32 SOD3 SORCS1 SORCS3 SOX9 SPON1 SPTBN4 SST STAB1 STAC2 STAT4 STEAP2 STEAP3 STK10 STMN2 STMN3 STX1A STXBP5L SV2A SV2B SVIL SVOP SYK SYNDIG1 SYNGR3 SYP SYT1 SYT12 SYT3 SYT5 SYT6 SYT7 SYTL4 TAC3 TACC2 TAGLN3 TBXAS1 TECPR1 TELO2 TESC TGFBI TGFBR3 THOC6 THSD7A THY1 TMEFF2 TMEM132B TMEM132D TMEM177 TMEM178B TMEM47 TMT1B TNFAIP2 TPBG TPPP TRHDE TRIL TRIM36 TRIM47 TRPM3 TSC22D4 TSPO TTBK1 TTC9 TTC9B TTYH1 TUBA4A TUBA8 TUBB1 TUBB3 TUSC3 TWF2 UBASH3B ULK1 UNC13A UNC13D UNC5D UNC93B1 VAMP5 VASN VASP VAV1 VAV3 VCAM1 VSIG4 VSNL1 VWA7 VWC2 VWC2L WASF1 WFS1 WNK2 WNT5B YAP1

Column: 13024_2021_474_MOESM1_ESM.xlsx-S5-Supplementary_Table_S5_CSF_protein_biomarker_candidates_by_integrating_the_tissue_and_CSF_proteomes
Caption: of large-scale sequencing technologies in genomics [57] and proteomics [58]. In addition to APP, PSEN**1**  Additional file 1:
Genes (109): ACAD9 ACSL4 ALCAM ARFGAP3 ARHGAP26 ATP5F1A ATP5F1B ATP5PF CALB2 CDH2 COBLL1 COLEC12 COPB2 CRK CSTB DBI DBT DDAH1 DDAH2 DIABLO DLAT DLST DPCD DRG1 EIF2B3 EIF2B4 EIF3A EIF3C EIF5B ENO1 FAT1 GAPDH GLO1 GLOD4 GNPDA1 GRB2 GSR HTRA1 IARS2 IDH3A ITGAM ITGB2 LAMB2 LAMP2 LDHB LETM1 LRRC1 LTA4H MAN1C1 MAN2A2 MAPT MECR MGST3 MYCBP NDUFA12 NDUFA13 NDUFA2 NDUFS3 NDUFV1 NFS1 NHERF1 NIBAN2 NNT NPEPPS NPTX2 OGDH OGDHL PACSIN3 PARK7 PBXIP1 PDE4DIP PDHA1 PDHB PDHX PDLIM5 PEA15 PLXNB2 PMPCA PMPCB PPIA PRDX1 PRDX6 PSAT1 PSMB1 RPAP3 RUVBL2 SAMM50 SARS2 SCCPDH SCRN1 SDHA SDHB SERPINF1 SH3BGRL SLC2A3 SMOC1 SOWAHC SPG21 SPP1 SST SUCLA2 SUCLG1 TIMM9 TPD52L1 TXNRD1 UQCRC1 UQCRFS1 VASN VGF
